Paper: PMC4507005
Gene lists read by software from the paper's tables and supplementary files (Rummagene). Names were converted to human gene symbols, whatever the organism studied; row order is not kept.

Column: ncomms8545-s9.xlsx-SupplementaryData8_microRNAbou-genename
Caption: Supplementary Data 8eQTL in neutrophils that are in regions bound by conserved microRNA
Genes (31): C1RL, UFD1, IRAG1, SWAP70, NDUFAF1, VEGFB, PDK4, ATF6, IGFLR1, PCGF5, ZRANB1, LRP2BP, TRPT1, RNF141, SPACA6, WBP1, UBA52, SMNDC1, U2AF1L4, TRIM26, RBM18, STAT6, PLPBP, CEACAM4, TPP1, AKAP11, CPPED1, CC2D1B, HMBOX1, CEACAM21, SLC2A8

Column: ncomms8545-s8.xlsx-SupplementaryData7_Humantf_Dif-Symbol_Human
Caption: Supplementary Data 7Differential expression of transcription factors in neutrophils and monocytes ranked by log fold change in expression
Genes (1928): CHD5, BNC1, PEG3, CDX1, ZHX2, SMAD3, ZNF471, ZNF350, CHD1, RELB, ZDHHC2, TCF3, FOXF1, BOLA1, ZSCAN12, ESRRG, PNRC2, CSRP3, PGBD1, BPTF, DMRTB1, UPF1, CBX8, SALL1, ZNF25, HOXC5, ZNF76, NFKBIB, TLX1, ANKRD1, FOXS1, MSX1, ZNF33A, ZKSCAN8, H1-0, MYT1, EED, SIX3, CREM, ZNF490, TARBP1, HOXB3, TOX, RBM14, SUGP2, H1-10, MEF2D, PRDM13, NOTCH2, SLC2A4RG, MXD3, URI1, ZNF3, EZH1, FOS, ZNF207, GTF2A2, DNMT3L, PAPOLG, SRY, MAF, ZNF324, RBM39, NKX2-8, MTF1, SCAND1, NFKB2, ZSWIM4, ZNF75A, KDM5D, DEDD2, ZNF32, NFXL1, H2BC21, ZNF586, FOXM1, ZKSCAN1, NHLH1, FOXG1, RUNX3, SRCAP, SIN3B, ZNF300, TADA3, CEBPD, SMARCA2, SUGP1, PNN, SOX7, HOXB5, SSRP1, NELFCD, ZBTB20, MLXIP, MYEF2, TCERG1, KLF3, GABPA, ATF5, ZNF581, GTF2A1, CNOT4, TCEANC2, RAD51, ZNF354B, SOX15, EEF1A1, SETBP1, ATF1, PBX2, IRF4, PRDM5, PHF8, MED14, MNX1, ERCC3, CNOT6, ERCC2, ZNF570, NKX3-2, ZNF410, BTAF1, HOXD12, BAZ2B, TBP, TCF20, PPARGC1A, FOXJ3, DMRTC2, ZNF383, SRSF5, ZMYM2, ELOB, PRDM16, SMAD5, ILF3, TAF1C, NPAS1, ZNF480, ZNF589, XRCC5, HMBOX1, CARF, XPC, JUN, ZMYND11, ZNF347, MNT, GATA3, PAX8, ZIM2, CNOT3, SP7, RAI1, NEUROD1, ZNF549, HDAC1, MEIS3, ZNF41, GCM2, SUPT16H, KDM4C, ZC3H4, CTDSPL, TFAP2A, LMO1, ZNF266, ZNF85, CRABP2, CREB5, ZNF679, ZBTB24, ATF2, TP73, FOXE1, SMARCD3, EWSR1, PHF3, H1-4, BCLAF1, RBM7, HEY1, ZNF138, NFATC2, NMI, ASB3, TAF7, ZFY, ZBTB46, NR4A2, HOXD9, ZNF177, NR1D2, JMJD1C, PHF1, SOX14, PHF12, SIX5, FOXJ1, MSL3, HOXB9, ZBTB39, AFF1, ZNF180, POU4F2, ZNF142, NFE2L1, PDCD11, CRX, GTF3C1, ZNF670, VCY, ZNF595, MLLT3, SRSF2, SMARCD1, NR5A1, TRIP13, EHF, GTF2E2, HMGB2, BHLHE40, CREB3L4, RBPJL, ZNF641, ZNF222, FOXL1, BHLHA15, ZNF443, ECD, PRICKLE3, E2F2, KLF8, GTF2H1, TFCP2L1, SSX1, HES4, ZNF229, DCP1A, YBX1, ZNF334, CIC, CUX2, DAXX, TAF6L, RARA, HOXD10, ZNF445, BATF3, MYCL, GBX2, ZNF416, HLF, PHF5A, SOX13, BRCA1, FOXJ2, EDF1, RXRA, ZNF277, TBX21, KDM2A, MKX, ATF4, ZNF311, TBX22, BHLHE41, XRCC3, GATA4, KAT7, NKX6-1, PIAS1, CREB3, PDLIM4, MYF5, RHOXF1, ZFP62, DENND4A, RNF141, ZNF256, DMRT3, ING3, TARBP2, ANKRD10, COPS2, NEUROG1, HNRNPD, GTF3C3, ADNP, PTF1A, BACH1, HNRNPR, ASCL1, EHMT2, ZNF560, NHLH2, ZNF77, POLR2J, HOXD8, TCF12, CTNNBL1, SOX3, HOXA7, ZNF281, ZBTB26, VGLL1, SMARCAD1, L3MBTL1, ZNF219, ZNF653, KANK2, BAZ1A, ZBTB32, NFE2L3, PAX7, ZNF248, NIFK, ZNF124, TCF7L2, PRDM7, TAF1B, LHX4, GATAD2A, COPS5, KMT2A, WBP11, ZNF547, CHD2, ZNF585A, ELAVL2, POLR2C, FOXK2, ZNF571, PHF20, CIITA, CBX3, ATOH1, PPARGC1B, NAA15, JADE3, TAF1, ZNF500, PHTF1, NR2C1, ESRRA, SMAD2, KLF2, NR1I2, ZNF689, ZDHHC15, DMRT2, ZNF296, TFAP2B, IKZF3, ARID5B, FOXF2, TBX20, POU1F1, HMGN4, ANKRD2, ISL1, PTMA, GLI4, ZNF394, EYA3, RCOR2, BRPF1, NR1H3, RORB, MAFK, NKD2, EBF2, PITX3, BTG1, FOXC1, YEATS2, RAD51B, HMGA1, ASB8, BATF, SF1, HOXA4, MEN1, ZBTB25, DDX20, NR2E3, NFATC4, ZNF555, ZNF563, FOXN4, TFCP2, ZNF354A, GLIS2, TIGD4, ZNF592, BRDT, LDB2, ZNF596, MED8, AFF4, DLX3, IRX4, H1-5, LMO3, SIRT4, TGIF2, ZDHHC16, NSD3, PML, NCOA3, ZNF566, HMGB4, VAX1, DLX5, NFIX, KLF16, TBX10, RBL1, POU6F1, ZBTB21, HOXA9, MED26, SUB1, ELOA, ELF4, ZIM3, ETV6, GTF3A, NR1H2, MED21, CHURC1, POLR1B, ELK3, CAVIN1, ZNF638, MBD3, ZNF189, NAP1L2, ASCL2, E2F3, PRDM14, SOX17, DIDO1, LZTR1, KLF11, KDM4B, ILF2, SALL3, E2F6, ZNF136, HOXD13, ZFX, NSD2, MPHOSPH8, CASZ1, TRIM25, ZNF286A, JARID2, SNRPD1, KLF10, HNF4A, SREBF1, GATA6, ZFP57, TRIM32, ZIC1, NFATC1, SCML1, PPARA, MCM5, MED13, ZFP91, YBX2, PER1, ZBTB38, RBMXL2, ASCC3, STAT1, ZNF154, CTR9, SMARCD2, ZBTB45, SLF1, MAZ, SNAPC5, HOXA13, HOXC10, POLR2K, NCOA2, HNF1A, SNAI3, ZNF583, ZNF439, SMARCA1, SERTAD1, RUNX2, TLE3, KCNIP3, HEYL, SUV39H2, CTNNBIP1, TRIP11, ZNF26, BCL6B, ZNF713, ZSCAN22, CBX6, FOXN3, H2BC3, ZNF211, ZNF551, ZNF550, ARID3A, SP2, TARDBP, TEAD1, ZNF611, ZNF426, ZNF462, ONECUT1, ZNF554, SND1, XRCC6, TAF13, POLR1D, TBX18, SALL2, MATR3, ZNF224, HOXD3, ZNF280A, ING5, BARX2, ZFP1, IRF9, FEV, BCL11A, RFX4, ZNF626, YY1, DEDD, FANK1, HTATSF1, DEK, LMX1A, HOXC12, NPM2, STAT2, RARG, BZW1, SAP30BP, TBC1D2B, LBX1, MAFA, ETV3, NFKB1, ZBTB7A, ASB12, HAX1, ZNF417, RORA, TCOF1, ASH1L, PPARG, ASH2L, TCF4, ZNF473, ZNF43, PAX1, ELF3, SMAD4, MXI1, GATAD1, ZNF577, NAB2, MIS18BP1, CSDE1, ZSCAN9, BMAL2, USF2, SIX6, PCBD2, ZNF624, ZNF491, RNPS1, GTF2E1, SOX8, TRIM5, MCM6, FOXN1, SIN3A, ZNF160, CREB3L3, CSRP2, ELK1, HOXD4, ZBTB11, DDB2, RBM15B, TIAL1, HDAC10, TBR1, MECOM, FOXA3, ELK4, ZNF461, HOXC6, ZNF135, MED23, ZNF223, CREBZF, ZNF71, NR3C2, HMGN5, XAB2, ZNF274, HIVEP2, TCEA1, PAWR, CUX1, SCMH1, POLR2A, ZNF221, ZNF157, CERS5, TGIF2LX, ZNF107, FOXO3, PRDM10, HES6, HIC2, MYBL1, OVOL2, ANKS1A, ZNF33B, SNAPC1, THRAP3, ASXL1, POLR2J2, ALX3, GLIS1, MCM9, SUFU, ZBTB3, ALYREF, ATM, ZNF431, ZFHX3, SPO11, ZNF432, TOE1, YAF2, BRD8, NRIP1, BLZF1, ZKSCAN4, ZNF34, HHEX, GABPB2, ZNF419, ZEB1, ZSCAN10, TRIM21, HOXB6, ZNF675, BCL3, SOX6, KMT2E, PHF6, CHD7, SMAD6, MYCBP, HNF1B, ETV4, PATZ1, NFKBIZ, MED15, KLF1, HABP4, ZNF2, PQBP1, ASB1, ZNF70, HOXA10, TADA2A, POLR1H, ZNF253, RBL2, ZNF12, SSX4, INTS12, RFX5, DMRT1, EN1, ZNF335, NFKBIA, SNW1, MDM4, ZNF236, CEBPZ, SMARCC2, NANOG, ZNF708, KAT6B, ZNF214, FOXP1, ID4, TNFAIP3, CEBPB, DRAP1, NME2, ATF6B, ZNF669, TOPORS, ZNF22, ZNF395, HAND2, POU2F2, ZNF593, ZNF714, ZNF333, CERS4, TAF9B, CSDC2, CNOT8, EP400, TULP4, SFSWAP, CITED4, ZEB2, ZNF823, ZKSCAN5, KAT5, DNMT1, HOXB7, SREBF2, PROX1, TRIM28, SIRT3, IFI16, MEF2B, MBD1, CREB1, ZNF93, PBX1, BARHL1, BDP1, PTTG1, TCF7, NR2F6, ZNF354C, ZBTB2, CREB3L1, PSIP1, H2BC5, ERF, ZNF91, FHL2, ASB10, GON4L, SOX10, ZNF202, NELFE, RREB1, AHCTF1, ZNF597, E2F5, TAF5, PYGO2, NFKBIL1, SP4, NFIB, ZBTB6, SOX30, GTF2B, ZNF226, TAF1A, RELA, RLF, ZNF132, TRIB3, KDM5C, ZNF454, ZKSCAN3, ZNF225, ZNF257, SPI1, NKX3-1, MBD3L1, EHMT1, SCML2, GTF2I, TBC1D22A, ZBTB9, HCLS1, TRPS1, NEUROD6, ERCC6, FXR2, CRY1, BAZ1B, PARP1, LEF1, ZNF420, LHX5, DDX54, HES7, NFYA, OLIG1, ZNF408, KHSRP, BACH2, MAFG, ZNF644, PAX2, HEXIM1, ARX, TBX5, ZFP36L2, ZNF559, HMGB3, CTNNB1, TSG101, ZNF451, HDAC4, CNOT7, ZNF404, DUX4, ANKS3, GRHL1, PHB2, FOXO4, SRSF1, CNBP, DNMT3A, SATB1, ZBTB1, TLE6, TFDP1, PLAGL2, BUD31, POU2F1, ZNF75D, TBX19, ZSCAN2, CTDP1, ZSCAN18, NCOA1, ZNF469, CEBPG, EPAS1, RNF4, WDHD1, ZNF564, ZNF175, KLF14, TEAD2, ZNF197, SIX4, NFE2L2, NRL, FHL5, BTF3, ZNF48, SRSF8, AATF, MYB, SSBP3, MEOX2, REST, SSX3, ZNF449, PAX9, AHR, IRX5, POLR2F, FBXO7, IKBKG, ATF7IP, OVOL1, ZFP42, POGK, ZNF235, ANKEF1, HEY2, ARNT, TOB1, SMARCA5, NR4A1, DMRTA1, ZNF444, RNF2, PBX3, TGFB1I1, ETV1, ASB4, HES2, ZNF582, CHD8, ZBTB8A, PPARD, PAPOLB, MCM8, MYF6, ZNF81, ZNF100, ZNF317, LYL1, H1-2, UBP1, ZDHHC7, ZNF546, CREBL2, PHF23, GLI1, POU2F3, ARID1B, SIRT7, ZNF423, TAF6, IKZF1, ZNF304, TRIM24, DUX3, CENPB, ELF5, ZBTB7B, VSX1, ZBTB40, DMBX1, ZNF430, MED16, POLR2L, FOXD4L1, SNAPC4, ZNF337, ZNF623, SUPT5H, MEIS1, FOXB1, EZH2, BMAL1, ANKRD7, ARID3B, KAT6A, YEATS4, LCOR, TFE3, PHF7, SNRNP27, GFI1, ZNF267, CENPK, GTF2F2, PRDM4, ZNF599, BIN1, ING1, NEIL2, AGAP3, ZNF433, ZBTB22, RING1, CREG1, ELOC, POU6F2, RBBP8NL, HIPK2, GLIS3, POU4F3, MYOD1, POLR1C, NKX2-3, ZNF10, ZNF174, ZBTB33, RLIM, SIM1, MLXIPL, SUPT7L, TSHZ1, HIC1, PHF13, SHOX, SNAI1, ARID4B, ZNF488, MYOCD, POLR3F, SOX21, UBN1, JUND, ZFP28, PRDM9, ZNF101, POLR2G, BRF1, TBX3, MYOG, GZF1, BARD1, ESR1, FOXD4, TEAD4, ANKRD33, ZNF441, HR, TFEB, ZNF208, PA2G4, MED17, MED4, ABT1, SMURF2, ZNF646, ZNF8, HLTF, EIF5B, JMY, RBPJ, MED31, TRRAP, CTBP1, GATAD2B, ZNF92, KNTC1, NFIA, SOX9, ETS2, TBPL1, TFAP4, ZNF114, CDX2, PHF10, VDR, SEC14L2, TOX2, ZSCAN31, RFX3, APBB2, HINFP, EOMES, TLE5, MNDA, SIX1, PLAGL1, MED30, ING4, ZNF24, HDAC2, SALL4, ZNF273, ZNF16, LRRFIP1, SOWAHC, ZNF205, TAF4, TCF15, RNF6, ZNF254, CRTC1, NFE2, NFYB, ZNF442, POU4F1, CHAF1A, ZNF7, YTHDC1, MLX, THRB, ZNF407, ZNF610, TCF19, ZNF513, TEF, SOX5, SSBP2, ZNF709, POU3F2, ARNT2, RXRB, PHOX2B, AR, TSHZ3, MEF2C, ZDHHC1, ANKRD45, ZNF275, KLF13, HOXB4, PLAG1, HIRA, FUBP3, RBBP4, FOXP3, SAP30, ONECUT2, PRDM12, COIL, ABL1, FLI1, HMGXB4, ZNF540, KLF6, LIN28A, HELZ2, ZNF285, IKZF2, IRX3, SUPT3H, POLR3H, NCOA4, GFI1B, FOXH1, NR3C1, SOX4, HDX, SP8, ZNF429, CAPN15, ZNF292, SOX1, NRBF2, MYC, ZFPM2, POLR1A, HBP1, MEF2A, VENTX, ZNF440, ZFHX2, NFIL3, OLIG2, PAX4, ZNF615, TMF1, TBX2, STAT5A, FIGLA, IGHMBP2, HMGN1, ZBTB10, INSM1, SFMBT1, TAF10, SMARCA4, ZNF213, ZNF606, H2BC15, ZNF268, KMT2C, ZFPL1, DMAP1, PDLIM1, PAX6, HDAC11, ZNF165, HOXB2, YBX3, ZKSCAN7, HDGF, ALX4, PRP4K, MLLT6, ST18, ABTB1, CBFA2T2, RYBP, TP53, TRIP6, ZNF227, ASB11, GTF2IRD1, TRIM16, ZNF282, LHX9, NOCT, SNAPC3, ARID1A, BRCA2, TWIST1, ZDHHC6, SRF, ELF2, HESX1, FOSL1, TAL1, RUNX1, NFATC3, ZNF140, FOXN2, RUVBL2, GSC2, E2F4, ZNF446, ZNF117, SPIC, GATA2, ZNF568, FOXI1, PHOX2A, ZFPM1, ZNF398, RB1, ZNF587, ELF1, LMO4, EGR3, SRSF10, PRDM8, ZNF341, MAP3K7CL, ZSCAN32, MYBBP1A, ZSCAN21, NR0B2, POLR3D, LHX6, SP110, TAF15, ELOA2, PRDM6, SKI, NEUROG2, ZNF250, POU5F1, NR1H4, ZSCAN26, GCM1, DBP, EYA4, EP300, ZFP90, HSFX1, E2F1, AEBP1, SAP18, ZNF501, ESRRB, NR2F1, HDAC8, PKNOX1, TAL2, TAF1L, TRIM22, SHOX2, NFRKB, RERE, HELZ, POU3F1, NELFA, DEAF1, ZNF239, TRIM33, TRIM15, MED7, SRSF6, ZNF14, SPDEF, H1-3, H2BC11, SPEN, SP140, THRA, IRF5, FUS, SRSF3, ZNF23, ZNF79, BCL6, ATF7, MED6, E2F8, IRF8, PER2, ZNF384, FOXC2, ZNF112, GTF2H2, TBX1, HIF3A, JADE2, ATF3, BRWD1, ZFP64, POLR3A, NCOR2, MPLKIP, TSC22D1, ZNF385A, SPIB, NAB1, CDC5L, HTT, ZNF565, TFAP2E, WWP1, SMARCB1, SUPT6H, ZNF512, RAX2, ZNF169, HTATIP2, SSB, AFF3, IKBKB, SATB2, ZNF143, MLLT1, POLR3E, NKX2-2, PER3, PBRM1, ZNF195, ZNF264, ZNF486, ZNF557, KLF5, NFX1, DPF3, ESX1, EGR4, HMG20B, ZSCAN5A, ZNF627, OTX1, TCEA2, TOX4, PHF2, ID2, HOXC8, ARHGAP35, SOX2, TLE1, TLE2, SSBP4, CNOT6L, RUNX1T1, POLR2E, SSX2, CTCF, BOLA2, RXRG, BARHL2, RBAK, MYBL2, UBTF, ZNHIT3, PKNOX2, TLX2, MXD1, HSF1, PDX1, ZNF232, POLR1E, RAI14, CEBPA, ZNF326, NKX6-2, SMARCC1, ING2, STAT6, CNOT2, NOTCH4, PREB, TCEAL1, FOXD3, MEIS2, SIRT1, ANKRD49, ZNF649, XBP1, SAFB2, PIR, TOX3, NKRF, TBX6, NCOR1, ZBTB48, ZNF234, PIAS3, SOX12, ASCL3, ZBTB12, ETS1, TSC22D3, INSM2, SPZ1, PIAS2, SFPQ, TRIM31, KLF9, NPAS2, GTF2H3, IRF1, ASB6, MAFF, ELL, ZHX3, ZNF121, BRIP1, ID3, EBF1, REL, FCMR, EVX1, ZNF17, MITF, TFAP2D, DDB1, HSF2BP, PRRX2, ZDHHC9, ZBTB43, ZNF700, LZTS1, SSX5, KRABD4, TSC22D2, HSF2, GSC, CLOCK, RAX, ZFP2, NCOA6, LHX2, DMTF1, ZSCAN4, ZNF217, TEAD3, UBE2K, TOP2B, PITX1, TP63, MCM4, TBX4, APBB1, FOXE3, BBX, HSF4, APEX1, IRF2BP1, PAPOLA, AEBP2, ZNF479, ZNF44, ZHX1, GCFC2, ZNF613, ZNF460, ZNF580, ZBTB34, GLI3, ZNF35, CERS3, RFC1, UTF1, POLR2D, ANKRD6, TULP3, NPM1, SMAD7, HOXC9, RFXAP, GLI2, PHF21B, CXXC1, NR1D1, SPOCD1, ZNF707, SUZ12, TAF11, ETV5, BARX1, GMEB2, L3MBTL3, HMGN3, KLF15, IVNS1ABP, MTF2, ETV7, PRDM2, NR1I3, BRD7, ZNF155, ZFP41, LHX3, ZBTB17, NR2F2, HAND1, PHF19, ZNF747, JADE1, IRX2, PMS1, MCM2, EYA2, FOXQ1, ANKZF1, PWP1, PRRX1, SRSF9, LHX1, TBL1X, ZBTB37, H2BC9, ZNF45, HMX1, PAX5, ZZZ3, CNTRL, NFYC, FOXA2, EAF1, FMR1, TSC22D4, MTA2, CLASRP, ASB15, ZNF302, OLIG3, FOXA1, CELF3, PPAN, MAX, ZNF578, RARB, ZNF148, MCM7, TSHZ2, L3MBTL2, ZNF512B, ZSCAN1, CHD4, ZBTB16, SIRT5, HNRNPK, NEUROD4, TBXT, ZNF558, MYNN, RNF14, ZNF84, NAP1L3, MRTFB, ZNF263, ZFP36, CDX4, HNF4G, CREBBP, MAML3, FOXD1, MCM3, RFX1, ZFP82, POLR3B, MSX2, ZBTB14, ZBTB35, GATA5, MIXL1, RAD54B, TRERF1, SMYD1, NEUROG3, KAT2B, HDAC3, VHL, LDB1, ZNF396, OTX2, PBXIP1, FOXL2, POU3F4, HOXA1, EGR1, DTX1, RUVBL1, ORC2, ZNF567, KHDRBS1, TRIP4, ZFP37, ZIC2, ZNF345, DPF2, ESR2, GTF2H4, ZNF671, MYT1L, HIF1A, REXO4, JUNB, SP100, RGS14, NDN, THAP7, CBX7, RBM15, ZNF141, SP3, TAF9, ZNF37A, ZNF397, ZNF524, NSD1, CTCFL, ZNF80, CALCOCO1, ZNF90, ZNF182, IRX1, HOXC11, HOXC4, RBBP7, LIMD1, POLR3K, VGLL2, KDM4A, BRPF3, MAML1, HSBP1, ZNF418, DAB2, PITX2, SMAD9, ZNF319, SRRM1, NOTCH3, LCORL, CEBPE, ZNF711, SERTAD3, ZSCAN23, KDM5B, PAXBP1, MZF1, SS18L1, ID1, DDIT3, DACH2, MYCN, HOMEZ, ASCC1, ZNF30, DHX38, KHDRBS2, SIM2, STAT5B, ZNF276, L3MBTL4, ASCC2, RSF1, APC, JRK, HCFC1, NR5A2, RBMX, TBX15, MED1, ERG, FOSB, ZNF331, ANKRD30A, ZNF146, ESPL1, FOXD2, KLF4, CITED2, DLX4, ATF6, VAX2, ZNF677, NEUROD2, DNAJC2, MRTFA, MAFB, HOXA6, ZNF212, DDX5, PYGO1, ZNF366, TCF7L1, ZNF283, IRF6, SMAD1, SNIP1, MXD4, MSC, SNAI2, SNRPB, FXR1, ZNF382, FOXP2, RFX6, ZNF483, ZNF358, ZNF20, POLR3C, PURA, HOXC13, ZDHHC13, FOXP4, MED27, PARN, DIP2C, EPC1, ERCC8, RNF19A, IRF3, SIX2, RFX2, ATRX, SOX11, NAP1L4, DLX1, POU2AF1, TCEA3, NFAT5, WWTR1, HOXD11, ZNF134, TCFL5, TWIST2, RORC, ANKRD53, HOXA11, GSX1, DACH1, ZNF544, ZNF496, GMEB1, ISL2, ZNF688, ZNF510, FBXL19, MTA3, SIRT2, ABTB3, VEZF1, BCL11B, PHF21A, SP1, HOXD1, ZFP30, ZNF584, ZNF83, ARID4A, HOXA2, SAFB, ZNF184, FOXD4L4, TFDP3, HSFY1, ENO1, ELL2, HIF1AN, HNRNPUL1, HIVEP3, POU5F1B, PGR, HOXA3, ZNF133, RBCK1, BTG2, ETV2, ANKRD22, PCGF6, AIP, SUPT4H1, NCOA5, ZBTB5, VSX2, ZNF467, RBFOX2, ZNF514, STAT3, HDAC5, HOXB13, TAF4B, ZNF287, MAF1, KLF7, TCF21, HDAC9, PBX4, TP53BP1, KLF12, POLR2I, NELFB, WT1, HOXB1, CBFA2T3, ZNF573, GSX2, SLA2, BRD1, CITED1, GATA1, SHPRH, MECP2, NR0B1, E4F1, PROP1, EN2, TIMELESS, CERS2, IRF7, AIRE, KDM2B, HMGN2, ZNF230, PCGF2, HOXA5, ZRANB2, HMGA2, ZBTB18, LMX1B, TONSL, ZNF215, MTA1, ZNF655, PHF14, MED12, POLR2H, MLLT10, CRAMP1, FOSL2, UIMC1, TFDP2, NKX2-1, TTF2, GTF3C4, EBF3, IRX6, TLX3, LMO2, NPAS3, ZNF343, HOXB8, EMX2, H1-6, NR4A3, HIVEP1, USF1, SCAF8, HES1, SNAPC2, DR1, DOT1L, SKIL, TAF5L, ZNFX1, TFAP2C, NRF1, MMS19, ASB9, NKX2-5, NR2E1, TAX1BP3, TFPT, EGR2, ZNF74, IRF2, JDP2, ZNF280B, ZNF436, ZFP36L1, GTF2F1, NONO, ZNF251, HNRNPAB, GTF3C2, ZNF875, ZNF18, ZNF556, RFXANK, SCRT2, NFIC, NSMCE3, EMX1, ZNF19, POU3F3, DPF1, DLX6, ANKRD42, ZNF200, ZSCAN16, STAT4, POLR2B, PIAS4, PAX3, TGIF2LY, TFEC, SCRT1, PLRG1, HMG20A, ZNF519, ZNF639, ZIC3, ELL3, FUBP1, C1D, RFX7, CBX4, DLX2, CBFB, SERTAD2, TRIM29, MBD2, ZNF507, BCOR, ZNF585B, ANKRA2, DAZAP2, EIF2AK2, PRDM1, TAF12, NR2C2, GTF3C5, ZNF502, FOXO1, PCBD1, MEOX1, SMARCE1, HDAC7, ZDHHC21, ZNF695

Column: ncomms8545-s4.xlsx-SupplementaryData3_Neuttrans-genename
Caption: Supplementary Data 3trans eQTL in neutrophils ranked by statistical confidence
Genes (17): SNUPN, TMEM154, AIF1, S100P, DRD3, SPTBN4, IRF6, TMEM147, ITLN2, YPEL1, MIGA1, AVP, TSPAN1, ZBTB35, ADCK1, EXOSC9, UTS2

Column: ncomms8545-s5.xlsx-SupplementaryData4_Neutfneqtl-Component
Caption: Supplementary Data 4eQTL in genes involved in neutrophil function categorised by role in neutrophil function and relationship, if any, with Mendelian disorder
Genes (66): CD99, VEGFA, FAS, TNF, CYBB, NOX1, IKBKG, CD40LG, TFAP4, CRISP3, NCF4, BPI, CD44, CDK7, DUOX1, AZU1, MPO, SLPI, CASP9, TLR5, UNC13B, CXCR4, CXCR2, CARD9, IL6, IRAK1, IFNGR1, TLR9, PCNA, FPR1, CXCL2, HP, CCL4, TFAP2A, TLR1, B2M, TGFB1, PADI4, NLRC4, IRAK4, CDK9, NOX3, NCF1, TLR4, CASP3, TLR2, MNDA, PTX3, CXCL8, TNFSF13B, ELANE, LCN2, CD63, IL1B, ATG3, PRTN3, CASP1, NOX5, CLEC12A, DUOX2, HTRA2, NOX4, MMP25, CASP8, DIABLO, SCAF11

Column: ncomms8545-s5.xlsx-SupplementaryData4_Neutfneqtl-GeneSymbol
Caption: Supplementary Data 4eQTL in genes involved in neutrophil function categorised by role in neutrophil function and relationship, if any, with Mendelian disorder
Genes (163): TGFB3, MYD88, FPR2, MAPK11, CAMP, CXCL8, HCK, AP3B2, AP3S1, MMP2, TNFRSF10A, CASP3, CLEC12A, FPR1, CEBPB, NLRP3, CDK7, RAC2, NOX5, AP4E1, NOX1, NCF1, SELL, SYK, AP2A1, FGR, CEBPE, SLPI, HP, BPI, CRISP3, LTF, ITGAM, UNC13B, MAPK14, NEU1, TLR9, TLR4, DUOX1, AP1G1, AP2A2, LCN2, BAK1, IFNGR2, MAPK3, RAF1, MPO, PIK3C2G, CD63, NCF2, DEFA3, FCGR3B, CCL4, GABARAPL1, DUOX2, CDK9, CXCL2, AP3M2, IFNGR1, GGA1, PCNA, ATG3, CD44, ITGA4, AP1B1, AP4B1, NLRC4, LYZ, IL12A, IRAK1, CSF3R, CARD9, MNDA, AP2S1, NOX3, DEFA4, AP3B1, MAPK12, GNPTAB, MMP25, AP1S1, SRC, ARG1, AP1S3, PIK3R5, AZU1, TNF, TGFB2, TNFSF13B, ELANE, DIABLO, NCF4, IFNG, TGFB1, IL1B, CEBPD, CXCR2, AP1S2, PRTN3, TLR1, CEBPG, AP3D1, SELPLG, PIK3CA, CD40LG, TNFRSF10B, PTX3, CEBPA, FAS, CXCR4, AP2B1, IL6, SELE, MAPK13, CCL3, AP4M1, CASP9, B2M, MAPK1, PIK3C2B, PTK2, PTK2B, IKBKG, CD99, IL12B, PIK3CB, CASP8, IL1A, LTB4R, HTRA2, TLR5, VEGFA, AP1M2, PIK3CG, PADI4, C5AR1, CYBB, DEFA1, AP4S1, SCAF11, ITGB2, FCGR3A, AP1M1, CTSG, LTB4R2, AP3S2, CASP1, TLR2, NOX4, MMP9, CLEC7A, MMP8, VEGFB, GUSB, AP3M1, MAP2K2, RAB27B, RAB27A, ITGAL, MAP2K1, IRAK4, AP1G2, AP2M1

Column: ncomms8545-s12.xlsx-SupplementaryData11_CMSneut-genename
Caption: Supplementary Data 11Neutrophil eQTL in regions of the genome identified as being subject to selection in Grossman et al
Genes (38): PLEKHO2, USP4, KIAA1143, MRPL53, YIF1B, CCR3, PDCD10, SLC66A2, GUSB, FYCO1, DCTN1, TPST1, RABGEF1, LRR1, GRB2, RASGRP4, USF1, CCR1, DR1, ADAM15, HERC1, THBS3, UBA7, RILPL1, DUT, HERC2, WBP1, WDR6, MTF2, CTDP1, AP4B1, CDK2AP1, EVI2A, RGS18, GCC2, PSMB9, MAN2C1, TSTD1

Column: ncomms8545-s11.xlsx-SupplementaryData10_gwasassoc-genename
Caption: Supplementary Data 10eQTL in neutrophils that are variants, or are in LD (r2 >0.8) with variants associated with a complex trait listed in the NHGRI GWAS catalog according to disease category
Genes (442): SRGN, CNDP2, PAG1, JMJD6, CRY2, FHL3, LLGL1, PIK3C2A, SYN2, WHRN, UBASH3B, SF1, OCEL1, LEPROTL1, KIAA0513, CDK5RAP3, DDX1, LPAR2, OTX1, RAB29, ITGAD, RGS1, TPST1, TMCO1, INTS8, DIP2A, HRK, PLCL1, CCR1, PCSK7, KIF1B, TSPAN14, SP6, PAM, TTLL4, MAP3K7, VIM, ECHDC1, KYAT3, CBS, LRPAP1, SLC66A2, PRKCB, YBX3, L3MBTL3, PKNOX1, GCH1, LPCAT2, PLOD1, ZBED4, TRIOBP, SMARCE1, CCDC24, BECN1, EIF3B, TBKBP1, RPP14, MAP1LC3A, PSRC1, MPPE1, TRAPPC1, PGLS, RNPEP, CEACAM4, TOMM6, HOXA5, BTN2A1, MRFAP1L1, F5, HSPA1B, ATM, CEP63, LXN, UBE2L3, AQP9, CCDC88B, SNIP1, ZC3H12C, ZSCAN16, THBS3, HHEX, LEPROT, PPIG, TTLL12, LNPEP, BST1, PSTPIP1, SLC25A1, IL18R1, NEBL, SDHC, LIME1, NFATC3, TRIM27, VAV3, CPEB4, LBH, ACAD8, MAP7D1, ATF1, MRPS6, TLE4, STARD10, MCM3AP, NME4, CISD1, ACTA2, SPNS1, ARRDC4, LPAR1, ATG16L2, TACC3, MAP3K3, AKT1, HTATIP2, CLTCL1, RNF40, TMEM106B, EDEM3, FAM3B, TNFRSF14, FNDC3B, LMF2, DUS2, H1-10, NDUFAF1, SLC7A6, EGLN2, ZFAND2A, FBN2, ITGA4, MAU2, BCL11A, MUS81, DGKQ, LYZ, S100P, RMI1, GOLPH3L, HSPBAP1, RPA2, FLCN, ALDH2, ZNF197, GSTT1, CDK10, REEP5, ARNT, CLCC1, TJP2, ASAH1, FAM234A, CAB39L, BLOC1S2, HSD17B8, PPM1F, NLRC5, MFN2, ASB6, SRP19, RAB40C, GPSM3, DCTN5, SCAMP2, KRABD3, CAMK1D, TNFSF12, COPB1, UBE2Z, CDC42SE2, RILPL1, NOD2, PRPSAP2, MICB, MYBPC3, ADARB2, EPHB4, HLA-DOB, COMMD7, CTSB, PSMG2, PICK1, MED8, SYF2, CLN6, ATG16L1, NFKB1, PRRC2A, EPHB1, JAZF1, NELFA, ZSWIM7, KCTD10, TRIM4, ATP13A1, SREBF1, GNAI3, KCNK7, LMAN2L, GAK, PKD2, TRPC4AP, ACADVL, PISD, LST1, PLEC, C4BPA, SELL, IL10RA, SPP1, CWF19L1, MCTP1, DDT, COPS3, HAGH, CRIPT, TIMP2, ATP6V0D1, MYL5, CTSS, AFG2B, TRERF1, LTN1, SLC45A4, RHOT1, DDRGK1, BCAP29, SFI1, BMAL1, UQCR10, MMS19, PRKD2, CUL2, CCND2, MGST3, ASNSD1, HES4, U2AF1, CX3CR1, ELAPOR1, WDR97, NAAA, ZDHHC19, DNASE2, NCOA4, CHMP1B, FAM117B, TGM3, BMP6, SP110, IFT88, FRAT1, INPP5B, ADD3, MED23, GAA, TNNT3, SPAG1, PRLR, CD37, SNX2, ADAM15, TMEM50B, RNASET2, SLBP, ELL, JAK2, RBM6, EIF6, SGF29, ADAT1, IL18RAP, STMN3, SNX20, ATP6V0A2, SRP14, NUDT2, SPECC1, MS4A6A, LACTB, LSM1, UBA7, ITGAX, SLC35A1, KBTBD2, CLEC12A, POLR1D, MRPL43, AGFG1, PFDN5, RPS6KA2, FIG4, SMPDL3B, GATAD2B, HNRNPC, MIIP, PTGER4, FKBPL, DPEP3, VPS33B, CALML4, RABEP1, TNPO1, MAF1, LILRA3, ZFP90, MAN2C1, CCT8, ME2, CHPT1, SH2B3, CFAP58, TOM1, CPNE1, PILRB, PARK7, PADI4, IREB2, CRBN, CHRAC1, GMIP, DPH3, HAUS8, SLC22A4, PCNT, NPC1, CTDP1, PSMB9, ITCH, CYP27A1, IQCB1, TDRD9, TRIP11, MTF2, PRMT5, DSE, HBP1, PRRG4, TRAF3IP2, CERS5, HERC2, TRIM37, PHRF1, ELP2, SYS1, CRELD2, TMEM45B, BEST1, ATP23, FCGR2B, ERICH1, EP300, LRP2BP, ATP5F1A, KIAA0040, NUDT7, BCL7C, TRIM8, ZNF626, MOSPD3, PTK2B, NFRKB, CNR1, N4BP2L2, CARD9, PHF11, CDC123, NECTIN2, YIF1B, PAQR6, CEACAM21, CSK, WDR41, CXCR1, ABAT, CSTA, GPN3, NME6, PLEK, BTN3A1, KLHDC4, HMGN4, ARID5A, MTHFR, CCDC77, DUT, SMPD2, MRPL18, MANBA, CLCN6, ATP5MK, IRF5, MAX, PLCL2, SPI1, ARID1A, CDK2AP1, RDH5, BET1L, ANXA11, PYGB, LMTK1, GPN1, RNF213, QSOX1, CHRNB1, FAS, TAP2, RFWD3, NINJ1, FAM174A, TRPT1, CCR3, MXRA7, ERAP2, ST8SIA4, HMBOX1, TYMP, EXOSC9, RGS17, RFXANK, TBC1D7, DRAM1, ASCC1, STK24, LAP3, CTSK, SUPT4H1, RAP2A, CD44, VPS13C, WDR48, MYBPH, ZNF585A, ATF6B, VAMP1, TOM1L2, HORMAD1, MUC1, SKIC2, CHURC1, PARL
